Paper: PMC12145939
Gene lists read by software from the paper's tables and supplementary files (Rummagene). Names were converted to human gene symbols, whatever the organism studied; row order is not kept.

Column: JNE-37-e13488.nxml-TABLE_2-Lines_a
Genes (19): AGTR2 AQP5 AQP3 AQP4 AQP2 AQP10 AQP11 AQP8 AQP7 AVPR2 AQP1 TRPV1 AQP9 REN AVP AGT AQP12A ACE TRPV4
